Paper: PMC10705183
Source: Rummagene, which extracts columns of genes from supplementary tables. Genes are given as human symbols even where the study used another organism, and not in the table's order.

Column: cancers-15-05512.nxml--Concomitant_IDC-P
Caption: 1% in all prostate cancers, FOXA1 (15% vs. 10%), and TP53 (19% vs. 10%) (**Table 1**)  Overview on common aberrations and their frequency in both isolated and concomitant IDC-PTMPRSS2::ERGSPOPFOXA1TP53ATMPTENRB1SChLAP1
Genes (6): SPOP, PTEN, TP53, RB1, FOXA1, ATM
